Paper: PMC12523005
Source: Rummagene, which extracts columns of genes from supplementary tables. Genes are given as human symbols even where the study used another organism, and not in the table's order.

Column: 12866_2025_Article_4386.nxml-Table_1-Sub-clone
Genes (7): SP3 SP7 SP6 SP2 SP5 SP4 SP1
